Paper: PMC9387587
Source: Rummagene, which extracts columns of genes from supplementary tables. Genes are given as human symbols even where the study used another organism, and not in the table's order.

Column: cd-21-1064_table_s2_suppst2.xlsx-Mutation_cancertype_final-gene_sym
Caption: Click here for additional data file
Genes (779): CCHCR1, FGFR2, CYB5R3, EPHB6, EPHX1, ROBO1, UGT2B7, CYP2A6, PRSS8, PTGS1, CCNH, CYP3A4, CYP4B1, FOXA1, PDGFB, CDC73, FLI1, TOP1, FTO, FCGR2B, MTRR, POLD1, CALR, SMARCA1, CYP2W1, REV3L, RHEB, PDPK1, NTRK2, ITK, ZBTB16, H3C2, OR4D6, ZNF217, HRAS, AGXT, PRRG1, AKT2, ZNF703, IGF1R, HGF, CD79A, KLF4, AHR, KDM5C, DIO2, BRD2, PAK3, ERBB2, JUN, PLCG1, RAD51C, CHAT, IGF2, BCORL1, ANKLE1, MYCN, CHD1, CDH1, IMPDH2, MTOR, XPO5, VRK2, CDK4, ABCC3, XPA, HTR2C, CBLB, OTOP3, FGF9, AMER1, GATA1, LMO1, RELN, CCN6, SMAD2, STAT6, KLK3, CLOCK, SRC, WEE1, GSTP1, HNF1A, BMPR2, TBX22, GRIN2A, KIR2DL1, ATM, PTCH2, UGT1A7, BCL2A1, EPHA7, TPMT, SLC22A1, FUBP1, PDGFRB, NRP1, GNA13, TAS2R16, BTG1, IL7R, LATS2, MSH3, GLI2, PARP4, IL6R, RET, EYA2, BRCA1, ROCK1, MYC, BARD1, ABRAXAS1, PML, HLA-B, ETV1, SLC22A12, SUZ12, SCN2A, ZNF609, TSHR, C3, NOTCH2, LRP1B, GNAQ, PMS2, HELQ, FAT1, EML4, HTR3B, ASH1L, HLA-DQA1, SLC22A9, UCP2, CBFB, PRDM2, MC1R, UGT1A4, CCND3, RAD51B, CCR5, RAC2, USP9X, KCNMA1, JAK3, TRAF7, REL, TEAD2, RHBDF2, ADAMTS18, PPP2R1A, HDAC2, ARID1B, TP53BP1, PIK3CD, BAP1, VHL, CIC, PAK5, EIF1AX, HRH4, IL6ST, SETD2, PTGS2, RAD52, H3-3A, XRCC1, RAB35, IFNL3, FOXL2, SLC22A8, UBR5, AURKB, FANCM, ERCC5, FMO3, CYP2C19, PIK3CB, ABCB11, PBRM1, DNMT3A, BIRC7, JAK1, LARP4B, PPP1R15A, LPL, SRPRA, SCN5A, TSC2, VEGFA, GNA11, CYP2S1, MUTYH, CHRNA5, GATA2, RAC1, TOE1, PAX7, DCK, SULT1E1, BACH1, PHLPP2, SOCS1, RELA, SEMA3A, EPHA6, POLG, RAD21, CNR1, EIF2B3, FGFR3, AKT1, RUNX1T1, NSD1, NUP93, MAP3K13, KMT2A, AKT3, NF2, RACK1, PGR, SDHD, FGF18, EPHA3, FGF1, XPO1, LRP5, CDC42, KEAP1, ETS1, NFKBIA, TLR2, RBM27, CYP2C8, FGFR4, RRM1, BCL6, MEN1, IKBKE, FRS2, ERCC6, SH2B3, IRS2, SLX4, PRKCB, LRP6, PHACTR4, ETV4, KIT, PTPN11, ZNF646, TMEM60, BCHE, BRAF, POLA2, TBC1D23, NGFR, CYP19A1, COBLL1, HLA-DRA, FGF2, CBL, CDKN2A, PIK3CA, NBEAL1, MSH2, AXIN2, G6PD, PEAR1, HNMT, GLCCI1, STAG2, PHF6, NCOA3, ALOX12B, PIK3C3, RNF43, ERCC1, CDKN2C, TERT, XRCC2, FAT3, CBR3, OR6C75, XRCC3, TFE3, MTR, RPA1, TRIM59, CHRNA3, RSF1, HLA-DRB1, TM9SF3, ROS1, WT1, SMARCD1, EP300, LRP2, PER3, FANCA, DOT1L, PON1, MET, GRK4, UGT1A6, DNMT1, RARA, ATRX, IRF4, DDR2, DPYS, ADH1B, GUCY1A2, CDKN2B, CHIA, AXIN1, SOX2, TP63, EPHB1, EWSR1, KLHL6, IDO1, NRAS, RUNX1, TGFB1, DKK1, CACNA1S, SOX9, PRDM1, SLC3A2, CCNE1, MAP2K7, MBD4, NTRK3, SPOP, BCR, BRIP1, AR, SRSF7, LTK, SEC31A, MYD88, CASP5, DPYD, FGF6, TBXT, GABRB2, NPM1, ETV5, TUBB1, UGT1A3, PAX5, PPARG, INSR, ABCG2, ATR, LMAN1, JAK2, CUL4A, RAD54L, ACVR1B, RAD51D, ATP7A, KDR, USF3, ADNP, FANCD2, CHD2, TLR7, CYP1A1, MTHFD1, KIF7, MSH6, CYLD, BRD4, NT5C2, FLT4, SLC22A4, ABCC5, RBMXL1, HIF1A, ADGRA2, BCL2L1, FGF14, TGFBR2, HTR1A, TLR4, APC, SREBF2, MAPK1, CARD11, FOXP1, TMPRSS2, SLC47A2, ERG, CDK12, CES1, SLC28A1, CRBN, SMAD4, GHSR, APCDD1, CYP2E1, DLG5, KRT5, CYP1A2, SLC2A9, APOB, CDH2, FAM111B, FGF3, CACNA1A, KCNJ1, DBH, PKHD1, NSD3, FANCL, CDK1, SULT2A1, TET2, CRKL, SMARCA4, SPEN, TCERG1, SUMO1, HOXA3, BRCA2, KDM6A, ETFA, RAD50, CAPN10, PAK2, PIK3R2, SDCCAG8, CCDC150, NAT2, CDK8, GABRP, TGFBR1, EGF, SPINK5, DDX27, RPTOR, FGFR1, AIM2, MDM2, HSP90AA1, FGF19, BRD7, MS4A2, UGT1A5, SF3B1, LMTK2, TFRC, UTRN, SLIT2, ETV6, EPHB4, P2RY12, AURKC, BCLAF1, EGFR, ALK, APOBEC3B, TTF1, IL23R, CHRM4, PAK1, MAP3K4, GID4, CCND2, CYP3A5, TNKS2, NCOR1, LATS1, CPS1, AASDH, WWP1, MDM4, TNKS, NUTM1, UGT1A10, ERCC3, IMPDH1, MRE11, CCDC43, MAP3K1, MITF, RBBP8, IKZF1, ROBO2, B2M, SETBP1, ZNRF3, TSC1, CYP4F11, TBX3, SLC22A2, HLA-DQB1, PTPRD, SLC29A1, IRF1, ERCC2, NKX3-1, SKP2, MAP2K4, ACVR2A, TRRAP, MCHR2, TTC3, HLA-A, PTCH1, NF1, BCOR, PNRC1, EZH2, IGFBP3, PPP2R2A, TYMS, SERPINA5, CDKN1B, MAP2K1, BRD3, AKAP7, PARP1, GATA3, CR1, SLC22A6, RARG, PRPF40B, CDA, XBP1, IDH2, NKX2-1, ERBB4, CFTR, SMARCB1, RAD51, F13A1, IL1B, AXL, CHD4, CCND1, XPC, LAMP1, SLC30A8, EPHA5, VKORC1, CYP2B6, CYP2C9, MEF2B, PTEN, HLA-DRB5, MCL1, MED12, GSK3B, ERICH1, TIPARP, PARP2, XPOT, POLQ, CTCF, KIF5B, KCNH2, SLC17A3, FANCF, MPL, FGF7, TNFAIP3, FGF23, CTNNB1, FGF10, SLCO1A2, P2RY1, NOTCH1, MOV10, SUFU, RB1, ABCB1, APOH, SOX10, CYP2F1, DICER1, CYP4A22, CYP1B1, MUS81, SLCO1B1, WRN, TNRC6A, STAT1, PHIP, CHEK1, ABCB5, SLAMF1, NBN, CYP2A13, FBXW7, RAF1, CD79B, ABCC4, AURKA, NFE2L2, MLLT3, STAT4, PRKDC, FGF4, SRSF1, SLC1A1, CRHR1, GABRQ, F5, ABCC1, ELMO1, SERPINE1, U2AF1, ADA, LRRIQ3, KMT2D, ACTG1, SDHC, KAT6A, SQSTM1, MLH1, CSF3R, NAT1, REV1, SDHAF2, NUDT15, ARAF, PIK3R1, BDNF, SLC22A16, SF3A1, SMAD3, MAPK8, CHUK, CEBPA, CDX2, CREBBP, PALB2, IDH1, CDH5, COL18A1, CALU, ARID2, LRIT3, SDHB, MYCL, HSPH1, ESR1, BCL2, CACNA1C, SPOUT1, KCNE1, KDM5A, CTNNA1, CUL4B, SULT1C2, AREG, SYK, RRAS2, POLE, FLT1, MYO1A, LTF, U2AF2, IGF1, IGF2R, FANCE, PDGFRA, BAX, RIT1, CDH20, NPPA, GGH, CHRNA1, INPP4B, NRG1, TYR, CSF1R, CD274, UGT1A9, INSRR, SPG7, PAX3, CMPK1, TP53, PAX4, EPCAM, UGT1A8, PDCD1LG2, ASNS, GNAS, DIS3, TOP2A, ZRSR2, ARFRP1, PRKAR1A, FLT3, SEMA3E, ADRB2, STK11, TTK, ERCC4, MNS1, ITGA2, RYR1, ATP7B, NOTCH3, SYCP1, STAT3, HDAC1, TENT5C, INHBA, EPHA2, CASP8, PARP3, ANXA11, KCNJ5, KRAS, NT5C1A, GEN1, MAD1L1, PDK1, JPH4, ABCC2, AGTR1, BLM, SRSF2, ABL2, CBR1, CHEK2, LGR5, ARID1A, VAMP8, MIS18BP1, SELP, CYP2D6, ERBB3, DRD2, FGF5, CDK6, RICTOR, TFAM, SMO, SLC6A9, FANCI, DCTD, ASXL1, APOBEC3A, MAML1, MAP2K2, FLCN, BTK, FGF8, SERPINB3, ESRP1, BCL2L2, C18orf21, CYP17A1, FANCG, PIK3CG, ELOA, FANCC, SLC60A2, MTHFR, NTRK1, DOCK2, CDKN1A, FGF12, NDUFC2, TNFRSF14, SRP19, EMSY, RPS6KB1, APLNR, BCL2L11, VCP, ABL1
